Paper: PMC6940020
Source: Rummagene, which extracts columns of genes from supplementary tables. Genes are given as human symbols even where the study used another organism, and not in the table's order.

Column: elife-50616-supp2.xlsx-Table_2-Table_2_Expression_of_genes_involved_in_axonogenesis_and_axone_guidance_in_primary_human_SCLC_tumors_by_RNA-seq
Caption: to form protrusions (Figure 1—figure supplement 1G–H, Supplementary file 1: Key Resources table, and **Supplementary file 2**)  This Excel file contains all the Tables associate with the manuscript.Table 1: A Summary of all the cell line that are used and tested for protrusion formation. Table 2: Expression of genes involved in axonogenesis and axon guidance in primary human SCLC tumors by RNA-seq Table3: Expression of genes involved in axonogenesis and axon guidance in mouse SCLC tumors and metastases by RNA-seq Table 4: Metascape analysis of the top 20 clusters with their representative enriched terms (one per cluster) for the 69 candidates. Table 5: Biological process GO term analysis for the 13 selected proteins Table 6: 13 candidate genes that may control the growth of axonal-like protrusions on SCLC cells Table 7: Expression levels and dependency scores for the 13 candidates in human SCLC cells Table 8: Knock-down of the 13 candidate genes in mouse SCLC cells Table 9: RNA-seq analysis of N2N1G and KP22 mouse SCLC cells
Genes (69): ALCAM, CXCR4, DBN1, DCC, DCK, DCLK1, DCX, EFNA1, EFNA3, EFNA4, EFNA5, EFNB1, EFNB2, EFNB3, EPHA3, EPHA4, EPHA7, EPHA8, EPHB1, EPHB2, EPHB3, EPHB4, EPHB6, FEZ1, FSCN1, GAP43, KIF2A, L1CAM, LRP8, MAP1B, MAPT, NCAM1, NFASC, NRP1, NRP2, NTN1, RELN, ROBO1, ROBO2, ROBO3, ROBO4, SEMA3A, SEMA3B, SEMA3C, SEMA3D, SEMA3E, SEMA3F, SEMA3G, SEMA4B, SEMA4C, SEMA4D, SEMA4F, SEMA4G, SEMA5A, SEMA5B, SEMA6A, SEMA6B, SEMA6C, SEMA6D, SEMA7A, SLIT1, SLIT2, SLIT3, TIAM1, TUBB3, UNC5A, UNC5B, UNC5C, VLDLR

Column: elife-50616-supp2.xlsx-Table_6-Table_6_13_candidate_genes_that_may_control_the_growth_of_axonal-like_protrusions_on_SCLC_cells; elife-50616-supp2.xlsx-Table_8-Table_8_Knock-down_of_the_13_candidate_genes_in_mouse_SCLC_cells
Genes (13): CXCR4, DBN1, DCC, DCLK1, DCX, FEZ1, FSCN1, GAP43, LRP8, MAP1B, RELN, TIAM1, VLDLR
